Paper: PMC4176035
Gene lists read by software from the paper's tables and supplementary files (Rummagene). Names were converted to human gene symbols, whatever the organism studied; row order is not kept.

Column: Table1.XLSX-Feuil2-Transcripts_whose_regional_enrichment_is_conserved_between_human_and_mouse
Caption: type mice (de Chaldee et al., 2003; Brochier et al., 2008; Mazarei et al., 20**1**)  Click here for additional data file
Genes (40): PRKCB GPR6 NEFL HS6ST2 MYT1L GPR155 SNAP25 PLK2 SH2D5 COCH GPR88 DGKB ARPP19 DCLK3 NRGN RBFOX1 TAC1 WFS1 DRD1 NEXN CARHSP1 HPCA KCNAB1 ARPP21 SYNDIG1L LPL FGF13 PENK TESC RASD2 SCN4B GNAL MAL2 MCTP1 SPOCK3 CALB1 ST8SIA3 PPP3CA GABRA5 PTPN5

Column: Table1.XLSX-Feuil3-Unnamed_1
Caption: type mice (de Chaldee et al., 2003; Brochier et al., 2008; Mazarei et al., 20**1**)  Click here for additional data file
Genes (55): OPRD1 OPRM1 NEXN FOXP1 KCNIP2 GNAL MCTP1 CNR1 ACTN2 TESC SYNPR SCN4B HTR6 CRYM NTS ADCY5 RASD2 PDE1B BCL11B NGEF SH2D5 BAIAP2 DRD1 CARHSP1 GNG7 RGS9 DCLK3 DRD2 IDO1 RGS2 SPOCK3 PPP3CA RARB DRD3 HTR4 PPP3CC HPCA ST8SIA3 DGKE OPRK1 ADORA2A EPHA4 HS6ST2 PPP1R16B TAC1 GPR155 GPR88 PDE10A FOXP2 WFS1 STRN CPNE5 ARPP21 PTPN5 PENK

Column: Table1.XLSX-Feuil4-Unnamed_0
Caption: type mice (de Chaldee et al., 2003; Brochier et al., 2008; Mazarei et al., 20**1**)  Click here for additional data file
Genes (37): ADCY5 ARPP21 HS6ST2 KCNIP2 RGS2 HTR4 SCN4B GNAL CHCHD3 GPR155 GPR88 PTPN5 DRD3 HTR6 BAIAP2 HPCA CPNE5 AP1S1 ADORA2A EPHA4 DRD1 DRD2 GNG7 RASD2 BCL11B IDO1 CNR1 CARHSP1 PDE1B ACTN2 CD4 PDE10A FOXP2 DCLK3 FOXP1 CRYM PPP3CC
